Paper: PMC7507965
Gene lists read by software from the paper's tables and supplementary files (Rummagene). Names were converted to human gene symbols, whatever the organism studied; row order is not kept.

Column: v1.xml-Table_1-Encoding_gene
Genes (8): CD274, PDCD1, NT5E, FOXP3, IDO1, CTLA4, ADORA2A, LAG3
